Source: Rummagene, which extracts columns of genes from supplementary tables. Genes are given as human symbols even where the study used another organism, and not in the table's order.

Genes (5): EZR, GAPDH, TMED3, CDK6, PIK3CA
Column: 41419_2021_4086_MOESM1_ESM.docx-1-Antibody_Name
Caption: purified by Shanghai Bioscienceres (Shanghai, China). Human TMED3-targeting shRNA, EZR-targeting shRNA were designed (Table **S1**)  Supplementary tables

Genes (20): SMAD3, EZR, RPL31, MAT2A, PPP2R1A, EIF3L, MAPK3, RPL37, FOS, EIF5, TMED3, MRPS27, CCND2, RPL27A, EIF4B, EGFR, GAPDH, FOXO1, PNO1, GJB4
Column: 41419_2021_4086_MOESM1_ESM.docx-3-Primer_Name
Caption: purified by Shanghai Bioscienceres (Shanghai, China). Human TMED3-targeting shRNA, EZR-targeting shRNA were designed (Table **S1**)  Supplementary tables

Paper: PMC8385054
